Paper: PMC12909167
Gene lists read by software from the paper's tables and supplementary files (Rummagene). Names were converted to human gene symbols, whatever the organism studied; row order is not kept.

Column: DataSheet2.xlsx-eTable4-naïve_B_cells
Genes (109): AFG3L2 AGO2 AKIP1 ANKRD12 ARL4A ARPC1A ARPP19 ARSG ATP6V1F ATXN2 B3GLCT BAIAP2L1 BLTP3B BMP2K BTF3L4 BTG1 CAMKMT CBFA2T2 CBR4 CCDC86 CD55 CDK5R1 CMSS1 COLGALT1 CRMP1 DENND4A DGKQ DHX9 DPF3 DUSP5 ECPAS EFR3A EIF1 EIF2S2 EPHA4 EPS15 ETFRF1 FAM117B FAM43A FILIP1L FNIP1 GNG2 GPC4 GPR68 GYPC GYS1 HIBCH HIVEP1 HS1BP3 IL27RA IL32 ITFG2 KBTBD11 LIMS1 LIPT1 LONRF1 LTV1 MAGED1 MCEE MCUB MRPL42 MSN NDUFAF4 NIPAL3 NSF ODC1 OGG1 PAG1 PHKB PIGL PIM3 PLIN2 PLPP1 PPIL1 PRXL2C PYROXD2 RBBP8 RENBP RHNO1 RHOT1 RIPOR2 ROR1 SACK1D SEMA4B SH3D19 SLC25A26 SLC2A1 SNRPD1 SNX16 SQLE STX12 TAX1BP1 TBC1D15 TFB1M TMEM204 TNK2 TPST2 TSC22D3 TTC39C TUBA1A USP47 WARS2 WDR27 WDR75 WEE1 YWHAH ZNF30 ZNF593 ZRANB1

Column: DataSheet2.xlsx-eTable4-CD14_Positive_Monocytes
Genes (50): ADAM17 ALYREF ARL4A ATP1B3 BABAM2 CCND2 CHCHD6 CITED4 CSTF3 DDIAS EEPD1 EFR3A EHBP1 EIF2A ENPP2 FMO4 GTF2IRD1 HK2 HPCAL1 HS1BP3 ID1 ID3 INVS IRS2 LEPR METRNL MIX23 MN1 NME1 OSGIN1 OSGIN2 PIAS2 RMI1 SDF2L1 SH2B3 SLC16A6 SLC6A8 SMARCA2 SNCA TFB1M TMEM147 TMEM97 TMTC2 TUBA1A TUBA1B TUBB TXNIP VPS8 ZFP36 ZNF598

Column: DataSheet2.xlsx-eTable4-Unnamed_4
Genes (78): ADAM15 ADAM17 AFAP1 ALYREF ANKRD28 ARHGAP24 ARL4A ARPC1A ATP1B3 B3GALT4 BABAM2 CAMK2D CCND2 CITED4 CLCN6 CSTF3 DDIAS DUT ECPAS EDNRB EEPD1 EHBP1 EIF2A ENPP2 FAM117B FBN2 FMO4 GLIPR2 GNG2 GTF2IRD1 H1-10 HDAC6 HIBCH HK2 HPCAL1 HS1BP3 HSPA1B ID1 ID3 IRS2 LDLR LEPR LIN7A MARCKS METRNL MIX23 MN1 MRPS24 NME1 NME7 NOL3 OSGIN1 OSGIN2 PIAS2 PIM3 RMI1 RNASEL SLC16A6 SLC2A1 SLC6A8 SMARCA2 SNCA SPATA6 SQLE ST6GAL1 TFB1M TMEM147 TMEM97 TMTC2 TOMM70 TUBA1A TUBA1B TXNIP VPS8 ZFP36 ZNF438 ZNF593 ZNF598

Column: DataSheet2.xlsx-eTable4-Unnamed_5
Genes (89): ADAM15 ADAM17 AFAP1 ALYREF ARHGAP24 ARL4A ARPC1A ARPP19 ATP1B3 ATXN2 BABAM2 BCL7B BLOC1S2 BMP2K CAMK2D CCDC18 CCND2 CCNG2 CITED4 CLCN6 COPRS CSTF3 CTIF DOCK1 ECPAS EDNRB EEPD1 EFR3A EHBP1 EIF2A ENPP2 FAM117B FBN2 FMO4 FYTTD1 GLIPR2 GNG2 GTF2IRD1 HIBCH HK2 HS1BP3 ID1 IRF2BP2 IRS2 LDLR LEPR LIN7A MBD5 METRNL MIX23 MN1 NME1 NSMCE2 OSGIN1 OSGIN2 PGP PIM3 PPP2R3A PTDSS2 PTGER2 RMI1 RNASEL RTL8C SLC16A6 SLC24A1 SLC25A26 SLC2A1 SLC46A3 SLC6A8 SMARCA2 SNCA SOCS1 SPATA6 SQLE TFB1M TMEM147 TMTC2 TRMT11 TSC22D3 TUBA1A TUBA1B TUBB TXNIP VPS8 WDR27 ZFP36 ZNF438 ZNF593 ZNF598

Column: DataSheet2.xlsx-eTable4-NK-cells
Genes (94): ABCC5 ADA2 ADIPOR2 ALYREF ANP32B APH1B ARHGAP24 ARL4C ARPC1A ATXN10 BCL2 CCND3 CEBPB CENPA CENPE CFH CSTF3 DENND4A DGCR8 DHX32 DNAJA3 DNAJA4 DPF3 DUSP5 DYRK1A EFR3A EIF1 EIF2A ELOVL6 FAM43A FAR1 FBXO3 GABARAPL1 GFOD1 GNG2 GOLPH3L GORASP2 GPR137B GPR68 GRAMD2B H1-10 HEXB HMGCR HSPBAP1 HSPH1 HVCN1 IDNK IFT57 KDSR LDLR LEF1 LRRC58 MAGED1 NCEH1 NDC80 OSER1 PCNX2 PHF14 PIGL PINX1 PLD1 PLIN2 POLA2 PPP1R15A PPTC7 PRXL2C PSEN2 RIPOR2 RMI1 RNF149 RPIA SAP18 SIPA1L2 SLC38A10 SNCA ST6GAL1 STAT5A STAU2 STX3 STX6 SUB1 SYNJ2 TFB1M TIPARP TMEM204 TMTC2 TSPYL2 TTC39C USP36 VPS8 WARS1 XPO1 ZCCHC14 ZMYM4

Column: DataSheet2.xlsx-eTable4-Unnamed_7
Genes (136): ABCC5 ADA2 ALYREF APH1B ARHGAP24 ARL4C ARPC1A ATXN10 ATXN2 AVPI1 BCL2 BCL7B BMP2K BTG1 CEBPB CEP104 CEP95 CFH CHCHD3 CSTF3 CXCL8 CYCS DCAF6 DENND4A DGCR8 DHX32 DHX9 DNAJA3 DPF3 DUSP5 DYRK1A EFR3A EIF1 EIF2A ELL2 ELOVL6 FAM43A FAR1 FBXO3 GABARAPL1 GALNT4 GAS7 GFOD1 GNG2 GOLPH3L GPR137B GPR68 GRAMD2B H3-3B HEMK2 HEXB HIBCH HIVEP1 HMGCR HNRNPA0 HSPBAP1 HSPH1 HVCN1 IDNK IFT57 IRF2BP2 KBTBD2 KDSR KLHL3 LDLR LEF1 LEPR LRRC58 LYST LZTS2 MAGED1 MAPRE2 MGST2 MSRB3 NCEH1 NFIL3 NR4A2 NSMAF OSER1 OTUD1 PCNX2 PHF14 PHKB PIGL PIM3 PINX1 PLD1 PLEKHO2 PLIN2 PPP1R15A PPTC7 PRXL2C RAB11FIP5 RGS17 RIDA RIPOR2 RMI1 RNF149 RPIA SAP18 SIPA1L2 SLC25A26 SLC38A10 SNCA STAT5A STAU2 STX3 STX6 SUB1 SYNJ2 TBC1D15 TBC1D8 TFB1M THEM4 TIPARP TMEM204 TMTC2 TOX TSC22D3 TSPYL2 TTC39C UCHL3 USP36 VPS45 VPS8 WAC WARS1 WBP11 WDR27 XPO1 ZCCHC14 ZFAND2A ZMYM4 ZNF544 ZNF593 ZSWIM3

Column: DataSheet2.xlsx-eTable4-Unnamed_8
Genes (115): ABCC5 ABCF2 ADIPOR2 AHCYL2 ALYREF ANP32B APH1B ARHGAP24 ARL4C ARPC1A ATP11C ATXN10 AVPI1 BCL2 CATSPER2 CCND3 CEBPB CENPA CEP104 CFH CPNE1 CSTF3 CXCL8 CYCS DENND4A DGCR8 DNAJA3 DPF3 DTNBP1 DUSP5 EIF1 EIF2A ELOVL6 ESRRA FAM43A FAR1 FBXO3 GABARAPL1 GAS7 GNG2 GOLPH3L GPR137B GPR68 GRAMD2B H1-10 HEMK2 HEXB HIBCH HMGCR HSPBAP1 HSPH1 HVCN1 IFT57 KDSR KLHL3 LDLR LEF1 LEPR LMAN2L LRRC58 LYST LZTS2 MAGED1 MRPS24 MSRB3 NCEH1 NDC80 NSMAF OSER1 PHF14 PIBF1 PIGL PIK3IP1 PIM3 PINX1 PLIN2 PPP1R15A PPTC7 PRXL2C PSEN2 RAB11A RAB11FIP5 RIPOR2 RMI1 RMND1 RNF149 SAP18 SDCBP SEC24D SIPA1L2 SNCA ST6GAL1 STAT5A STX3 STX6 SUB1 SYNJ2 TBC1D15 TBC1D8 TFB1M THEM4 TIPARP TMEM204 TMTC2 TTC39C USP36 VPS45 VPS8 WARS1 XPO1 ZCCHC14 ZMYM4 ZNF593 ZPR1 ZSWIM3

Column: DataSheet2.xlsx-eTable4-Unnamed_9
Genes (65): ALYREF ARL4C BCL2 CEBPB CSTF3 CXCL8 CYCS DGCR8 DHX32 DNAJA3 DNAJA4 DPF3 DUSP5 EFR3A EIF1 EIF2A ELOVL6 FAM43A FAR1 GABARAPL1 GFOD1 GOLPH3L GPR137B GPR68 GRAMD2B HEXB HSPBAP1 HSPH1 HVCN1 IFT57 KDSR LEF1 LEPR LRRC58 LZTS2 MAGED1 NCEH1 NDC80 PHF14 PIGL PLIN2 PRXL2C PSEN2 PTPRE RIDA RIPOR2 RMI1 RNF149 SIPA1L2 SNCA STAT5A STX3 SYNJ2 TANK TBC1D8 TFB1M TIPARP TMTC2 TSPYL2 TTC39C USP36 VPS8 WARS1 ZCCHC14 ZMYM4

Column: DataSheet2.xlsx-eTable4-Unnamed_10
Genes (38): ABCC5 APH1B ARL4C CEBPB DGCR8 ERRFI1 FAR1 FBXO3 GABARAPL1 GAS7 GPR68 HEXB HSPBAP1 HVCN1 KDSR LMAN2L LRRC8D NCEH1 PIGL PLIN2 PPP1R15A PRXL2C PSEN2 RIPOR2 RMI1 SIPA1L2 SIRT5 SNCA STAT5A STAU2 STX3 TBC1D8 TIPARP TMTC2 TTC39C USP36 WARS1 ZMYM4

Column: DataSheet2.xlsx-eTable4-Unnamed_11
Genes (24): CEBPB DGCR8 DNAJA4 ELOVL6 ERRFI1 FAM43A GABARAPL1 GPR68 HEXB HVCN1 NCEH1 PIGL PSEN2 PTPRE RIPOR2 SNCA STX3 TBC1D8 TFB1M TIPARP TTC39C USP36 WARS1 ZCCHC14

Column: DataSheet2.xlsx-eTable4-Unnamed_12
Genes (40): ANK1 ARHGAP24 BCL2 CACNB4 CARS2 CCNH CD5 CENPA CEP162 CLEC16A DSCAML1 EVC2 FBXW8 GALK2 GAS7 GPR68 IKZF1 LMTK1 PARVB PINX1 PLCL2 PRKCZ PXDNL RFLNB ROBO3 RPE SDCCAG8 SERPINB9 SLC35D2 SMIM14 STAU2 TAPBP TFB1M THEM4 TMOD2 TRAF3 TRIM26 YEATS4 ZCCHC14 ZNF638

Column: DataSheet2.xlsx-eTable4-CD4_Positive_T_follicular_helper_cells
Genes (23): ARL4C ATXN2 BCL2 BTG1 CAMKMT CD55 CHCHD3 DNAJC15 DOCK11 EFR3A FLNB IKBKB IRF2BP2 MBD5 PITPNC1 RGCC SLC25A26 TGFBR2 TOX TSC22D3 TXNIP VPS8 WRN

Column: DataSheet2.xlsx-eTable4-CD4_positive_T_helper_cell_population_with_combined_Th1_and_Th17_features
Genes (30): BCL2 CCND3 DGLUCY DOCK11 EFR3A EHBP1 EIF1 FAM91A1 H1-10 HSPA5 INPP4B MAGED1 NPC1 PAG1 PHF14 PIAS2 PIGL PITPNC1 RB1CC1 RIPOR2 SLC25A13 SRP54 ST6GAL1 STAT5A SZRD1 TRA2B VPS8 XPO1 ZMYM4 ZMYND8

Column: DataSheet2.xlsx-eTable4-Unnamed_15
Genes (38): BCL2 CCND3 CDK6 CPNE1 CYFIP2 DGLUCY DOCK11 EHBP1 EIF1 FAM91A1 H1-10 HIBCH INPP4B LYST MAGED1 NPC1 PAG1 PHF14 PIAS2 PIBF1 PIGL PIM3 PITPNC1 PPP2R2B RB1CC1 RGCC RIPOR2 SRP54 ST6GAL1 STAT5A TMEM62 TRA2A TRA2B VPS8 XPO1 ZFPM1 ZMYM4 ZMYND8

Column: DataSheet2.xlsx-eTable4-Unnamed_16
Genes (24): BCL2 CYFIP2 DGLUCY DOCK11 EFR3A EHBP1 EIF1 HSPA5 INVS MAGED1 NPC1 PAG1 PHF14 PIAS2 PIGL PITPNC1 RGCC RIPOR2 SLC25A13 STAT5A TRA2B VPS8 ZMYM4 ZMYND8

Column: DataSheet2.xlsx-eTable4-Unnamed_17
Genes (11): CDK6 EEFSEC GABPB1 RAB11FIP1 SLC7A1 STAT4 TBC1D22A THADA TMCC1 TNIK ZFPM1

Column: DataSheet2.xlsx-eTable4-Unnamed_18
Genes (40): BCL2 BTG1 CDK6 CYFIP2 DCAF6 DOCK11 EFR3A EHBP1 EIF1 FAM91A1 HIBCH HIVEP1 IFRD1 INPP4B IRF2BP2 LITAF LYST MAGED1 NPC1 PAG1 PHF14 PIGL PIM3 PIP4K2A PITPNC1 PPP2R2B RB1CC1 RGCC RIPOR2 SLC25A13 SRP54 STAT5A STK38 TMEM62 TRA2B TSC22D3 VPS8 XPO1 ZMYM4 ZMYND8

Column: DataSheet2.xlsx-eTable4-CD4_positive_Th1_cells
Genes (74): ADA2 ARL4C ATXN10 ATXN2 B3GLCT BLTP3B BTG1 CD55 CDK6 CEP95 CMSS1 CORO7 CSTF3 DENND4A DHRSX DIPK2A EFR3A EHBP1 EIF1 EIF2A EIPR1 ELL2 FAR1 FLNB GAB2 GSR HABP4 HACD3 HEATR1 HIBCH HIVEP1 HNRNPA0 IL4R IRF2BP2 JOSD1 MANBA MBD5 METRNL MR1 MRPL34 MRPS18B NR4A2 PCNX2 PIM3 PITPNB PPTC7 RAB9A RB1CC1 RGCC RIPOR2 RIT1 RNF149 RNF214 RPF2 RSL24D1 RTN3 SAMD9L SQSTM1 SREBF1 SRGN STAT5A STX12 SURF4 TBC1D15 TIPARP TMEM50B TSC22D3 TSPYL2 UBR2 UGP2 USP47 WAC ZNF451 ZNFX1

Column: DataSheet2.xlsx-eTable4-Unnamed_20
Genes (49): ADA2 ARL4C ATXN10 B3GLCT CD55 CENPE CORO7 CSTF3 DENND4A DGLUCY DHRSX DIPK2A EFR3A EHBP1 EHD1 EIF1 EIF2A EIPR1 FAR1 GAB2 GSR HABP4 HEATR1 IFIT2 IL4R MANBA METRNL MRPL34 MRPL47 PCNX2 PITPNB PPTC7 RAB9A RB1CC1 RIPOR2 RIT1 RNF149 RTN3 SAMD9L SQSTM1 SRGN ST6GAL1 STAT5A TIPARP TSPYL2 UGP2 ZNF451 ZNF586 ZNFX1

Column: DataSheet2.xlsx-eTable4-Unnamed_21
Genes (57): ARL4C ATXN10 B3GLCT CD55 CDK6 CORO7 CPNE1 CSTF3 DENND4A DGLUCY DHRSX DIPK2A EHBP1 EIF1 EIF2A FAR1 GAB2 GSR HABP4 HACD3 HEATR1 HIBCH IFIT2 IL4R LANCL2 MANBA METRNL MR1 MRPL34 MRPL47 MXI1 PIM3 PITPNB PPTC7 RB1CC1 RGCC RIPOR2 RIT1 RNF149 RNF214 RPF2 RTN3 SAMD9L SDCBP SNX4 SRGN ST6GAL1 STAT5A TBC1D15 TIPARP TMEM50B UBL5 UBR2 UGP2 ZFPM1 ZNF451 ZNFX1

Column: DataSheet2.xlsx-eTable4-Unnamed_22
Genes (32): AP3M2 ARL4C B3GLCT CD55 CSTF3 DGLUCY EFR3A EHBP1 EIF1 EIF2A FAR1 FLNB GSR HABP4 HEATR1 IL4R MANBA METRNL MR1 RGCC RIPOR2 RNF149 RTN3 SH2B3 SNX25 SQSTM1 STAT5A TANK TIPARP TSPYL2 UBL5 UGP2

Column: DataSheet2.xlsx-eTable4-Unnamed_23
Genes (12): ARHGEF3 ARL4C CCR7 DHRS3 FAM107B NR4A2 PTK2B SH2B3 SNTB1 TIPARP TSC22D1 XAF1

Column: DataSheet2.xlsx-eTable4-CD8_positive_naïve_T-cells
Genes (98): ACOT7 ACTN4 AGO2 AKIP1 ANKRD12 ANO10 APH1B APOBEC3F ATP6V1G1 ATXN2 AVL9 BABAM2 BCL11A BNIP2 BRAT1 BTG1 CAMKMT CAVIN2 CBR4 CCDC18 CCND2 CD55 CDK6 CEP95 CHRNB1 CMTM8 CYB5B D2HGDH DCAF16 DHX32 DIPK2A EFR3A EIF1 EIPR1 FKBP14 FLNB FNIP1 GBP1 GLA HEATR1 HIBCH HIVEP1 HSPH1 IFRD1 IL4R IRAK2 IRF2BP2 KLHL3 LPIN1 LUZP1 MBD5 MT1X NEDD9 NEU1 OPTN PARP1 PCNX2 PIGL PIM3 PLEKHA2 POLR3C PPAT RHNO1 RHOT1 RIPK2 SEC63 SERTAD1 SLC10A7 SLC25A20 SLC25A26 SLC2A1 SMARCA2 SMARCD2 SOD2 SRGN SRSF3 SRSF7 SSBP3 ST7 STAU2 SYNJ2 SYTL2 TAMM41 TBC1D15 TGFBR2 TMEM192 TMEM62 TOX TSC22D3 TXNIP USP3 WDR74 WRN ZDHHC14 ZMYM4 ZNF277 ZNF30 ZNF593

Column: DataSheet2.xlsx-eTable4-Unnamed_25
Genes (20): ACOT7 ATG14 AVL9 CDK6 EHD1 EIF4A3 HIPK2 HSD17B12 KSR1 MAN1C1 MICAL2 PLK2 PRKCZ RASSF3 RIN3 SLC25A26 SSBP3 ST7 SUSD6 TRIO

Column: DataSheet2.xlsx-eTable4-Unnamed_26
Genes (17): APOL6 ARHGEF3 CCR7 DHRS3 FAM107B FOSL1 GNG11 HIPK2 INSIG1 PTK2B SH2B3 SLC14A1 SLC2A1 SNTB1 SYNJ2 TSC22D1 XAF1
